Gene lists read by software from the paper's tables and supplementary files (Rummagene). Names were converted to human gene symbols, whatever the organism studied; row order is not kept.

Genes (45): ABCG2, AHR, ALPL, APOBEC3A, APOBEC3G, APP, BCL2A1, CA1, CA12, CA13, CA4, CA5A, CA5B, CA6, CA7, CA9, CASP9, CES2, CLK1, CNR1, CTDSP1, CTSG, CYP19A1, CYP1A2, CYP2C9, DNMT1, DUSP3, GALR3, GPR35, GRIA2, HDAC4, HTR1E, MAOA, MIF, NR2E3, NR2F2, PLIN1, PLIN5, PRSS2, PTGS1, PTGS2, RAC1, RIPK2, RPS6KA3, TLR9
Column: 41598_2024_82076_MOESM1_ESM.docx-0-TTZ_s_SMILES

Paper: PMC11621646
